Paper: PMC8959965
Gene lists read by software from the paper's tables and supplementary files (Rummagene). Names were converted to human gene symbols, whatever the organism studied; row order is not kept.

Column: ECAM2022-9373524.nxml--Unnamed_2
Caption: the highest IC50 of 1.57 ± 0.01 mg/mL against C. albicans 4 (Figure 1, **Table 7**)  IC50 values of biofilm inhibition by ethanolic extracts of A. indica and C. roseus against fluconazole-resistant C. albicans strains and MRSA (NCTC12493)Test organismsCA1CA2CA3CA4MRSAControl
Genes (5): CA3, CA2, SLC9A6, CA1, CA4
